Paper: PMC4126066
Source: Rummagene, which extracts columns of genes from supplementary tables. Genes are given as human symbols even where the study used another organism, and not in the table's order.

Column: 2041-1480-4-21.nxml--Gene
Caption: The genetic features are the mutations associated with the disease, in a total of 56**9**  Genes used for the genetic characterization of the HCM patientsMYBPC3MYH7CSRP3TNNT2TNNI3MYL2MYH6
Genes (7): CSRP3, MYH7, TNNI3, MYL2, TNNT2, MYBPC3, MYH6
